Gene lists read by software from the paper's tables and supplementary files (Rummagene). Names were converted to human gene symbols, whatever the organism studied; row order is not kept.

Genes (17): ACTA2, AFP, ALB, APOB, COL1A1, COL4A1, FN1, GAPDH, KRT19, LAMC1, MYH11, PNPLA3, SERPINA1, SOX2, SOX9, SREBF1, TBP
Column: 41598_2025_34762_MOESM1_ESM.pdf-0-Reagent

Paper: PMC12873437
